Source: Rummagene, which extracts columns of genes from supplementary tables. Genes are given as human symbols even where the study used another organism, and not in the table's order.

Genes (811): FZD5, ARHGEF40, GFRA2, C6orf132, HAMP, MILR1, SIDT1, TRIB1, APCDD1, SLC46A1, ENKD1, LYSMD1, RIMS3, RDH12, TCF7L1, IFIT1, MMP10, GBGT1, ZSCAN20, SLCO2B1, ADM, XCR1, ATRNL1, IL18BP, RAB3IL1, TBC1D14, APBA1, LENG1, CCDC32, PDCD1LG2, KCNIP2, RAB42, OAS3, NINJ1, TREM2, STON2, FCGBP, F13A1, ZNF710, TCEAL9, LETMD1, CHIC1, SRGAP1, LRRC37B, RAG1, CMTM8, EEPD1, PANX1, LHFPL2, TMEM268, EIF2A, ST18, DNAI3, CD163, KIF21B, ZFP36L1, TAF1D, SLC25A19, MFSD6L, BATF2, DISP1, LRRC4, FFAR3, PMP22, CD36, FAH, DDX43, KITLG, HMOX1, AXIN2, IL18, LTC4S, GADD45B, DELE1, GRAPL, REPS2, HPS1, ISG15, TCF4, RHBDD3, RRAGD, RASGRP4, RNF145, TRPM2, GAL3ST4, SMOX, HEBP2, ZNF622, FOXRED2, CALHM6, RNASET2, NYNRIN, TLR9, MTSS2, SYTL3, CPNE9, SLC25A48, PRR5L, CD200R1, FERRY3, LBH, SORD, MPPED2, SCD, PKD2L1, GLMP, SEMA6A, HECTD2, NBPF1, ZSCAN30, ZNF33A, TWIST1, ANGPTL4, AP5Z1, MSR1, MACC1, CDT1, SGTB, MPEG1, NPM1, SLC17A7, SYNDIG1L, TLNRD1, GOLGA8H, GLB1L, MMP1, ZNF84, PYROXD2, MYLK2, MYL6B, PYGL, FBLIM1, TTC21B, TGFBI, GLUL, CCL7, CAMK1G, GCNT3, ZNF22, PGAP2, RGS1, CDK6, CUEDC1, ARL4C, RALA, NREP, ST8SIA6, ZSWIM8, DDIT3, ZNF503, ERRFI1, GCSAM, SLC7A11, C9orf85, CP, PLXNC1, RAB33A, FHIT, SHROOM1, NOTCH4, NEB, CCL18, COQ10A, PABPC4, PRKAB2, PRX, TNFRSF11A, LINS1, C15orf62, TXNL4B, BLNK, BIRC7, ASMTL, ZC3H8, HDX, STAB1, MYO10, SLC7A8, ZSCAN9, LOC107987433, RNF141, PSAP, H3C4, SLC9A9, RPL17-C18orf32, B3GNT7, RTL10, CFL2, LYVE1, QPRT, TIMM9, SEC14L5, SYT1, SORBS3, MCRIP2, PSAT1, C10orf95, IPO4, CLIC2, ARL8A, XAF1, PALS1, NCF4, CADM1, CXCL3, CERK, EPOR, PAQR7, GASK1A, SELENOP, NOP53, TWF1, TESK2, NT5DC2, FXR1, MERTK, HTR2B, COL24A1, FCER1G, RPL10, EIF4B, DAB2, JUN, PIK3R6, TMEM26, LAMP1, THBS1, MCOLN1, TPCN1, FBXO16, DNMBP, ZNF616, ADCY3, CCL13, IFI44L, NAALADL2, CDV3, DHDH, ZMYND12, LGI2, SLC15A2, TRIM6, CYP4F12, SRPX, BRI3, ATF5, P2RY8, PLA2G7, PLEKHO2, GNPDA1, SGSH, DDIT4, GALNT3, SERPINB2, CPEB2, KIAA1671, PGAP1, POLR1D, PIK3C2A, SLC11A2, KALRN, CXCL6, OAZ3, STARD3, SPTBN4, ZNF16, RUNX3, ETS2, ENTHD1, RHOG, TMEM220, FOXS1, MGAM2, SV2B, IFITM10, DBNDD2, ID3, JDP2, CD22, CALML4, ZNF358, SIRT2, CNDP2, AZU1, LAMA1, RAB32, CNRIP1, C1GALT1, CD93, GPNMB, SLC38A7, TNFRSF14, COL6A3, ITSN1, CFAP61, FFAR2, GAB3, GAPT, PFKM, SPP1, DYRK3, LMAN1, PLXNA3, FCGR3A, P3H2, MEF2C, JPT2, NFKB2, AMACR, NOXA1, PLEKHM1, NPL, PDPN, GPR183, NEU1, PYHIN1, ZNF449, TTN, TRPM8, GTF2F1, AHRR, ABHD3, UBE3A, MYO5A, DEXI, MFSD1, ZNF33B, ATP6V0D2, FKBP11, DAB2IP, SERPINB6, NSMF, TET3, RBBP9, GPR35, RIC1, MRO, RPS6KA2, ARRDC3, BMP2K, SDS, ABCB4, LACC1, ABHD12, TFPT, LIMD1, ARMCX1, WNT5A, SLC30A4, LILRA6, VEGFB, RESF1, ABLIM3, RAP2B, STAP1, SEMA6B, HS3ST1, FLNB, SND1, ZFYVE28, HPS4, ADTRP, CEP72, QKI, SLC38A6, CCL8, MAP3K21, GIMAP2, KCTD7, CIROZ, CEACAM3, RHOU, NOL3, ANXA6, CXCL10, CTSA, HOMER3, PGBD1, CXCL8, HIF1A, S1PR1, CMBL, WWP1, VAV3, ADAM8, NEK3, TCF7, SLC15A4, UQCC5, CCL3, ADORA3, IFRD1, RFX3, TMEM37, CD59, ADAM9, CELSR1, SNCA, IRAK2, SLC40A1, PRDM1, GRAMD4, CCNG1, MTSS1, CXCL2, MARCKS, ADGRE1, SLC39A8, CHRFAM7A, MMP8, TRIM47, FUCA1, SLC35F6, IER3, ADCY1, FAM20A, GOLGA7B, PGA4, MGAT4A, NPTX1, LOC102724250, KCNMB3, GPR137B, FPR3, ZC3H12D, PAPSS2, AP1B1, ITGA9, ME2, SCML1, ASIP, DUSP16, ZNF496, RAB39A, ZKSCAN4, CA12, DHDDS, RASSF2, PLPP3, CREM, ARMC9, IL6, KANK1, CAMLG, DNASE1L3, SCN9A, LEP, AMDHD2, RHOBTB3, THOC1, LRRC3, EPB41L3, GPR155, C6orf62, ADM2, TTYH3, AIFM2, LPO, ENPP2, APPL2, TSHZ3, ALK, THG1L, TUBA1C, BLTP3A, STOX2, C2, GRIN3A, ATF4, ELL2, MKNK1, GRAP, ELL, SLC22A23, ENTPD8, MYO7A, DRC10, C19orf44, TCHH, WDR7, CYRIA, MGAM, CCL23, AFG1L, MAFB, ZNF746, ZFAND1, ZNF480, COL4A2, GAB2, KCNJ5, EPSTI1, PLBD2, MACF1, ENC1, UBA6, SLC36A1, TRIM69, CCL2, ALOX15B, MFHAS1, SYNM, GRB10, CCDC80, SAMD4A, GZF1, ANKH, TMEM163, TRIM36, CREG1, CCDC112, KCP, RACK1, IGF2BP3, AHCY, RPS5, CHST13, BCL3, PCED1B, ETV5, PATJ, XPA, PARVB, BATF, MET, CCDC120, FHAD1, PKN1, FSTL1, MX1, IL1A, ARHGAP26, PACC1, BMI1, STAG3, PCGF1, TLR5, IDH1, PLD6, TFAP2C, LY96, ZNF267, USP54, P2RY11, CCDC149, ENTR1, POU6F1, SEMA3C, TMIGD3, KLHDC8B, CD163L1, IL1R2, IRF7, CLTA, ATOX1, PDGFB, GCSAML, NMNAT2, NAIP, UAP1L1, PRELID3A, FCGRT, CCS, NME1-NME2, IFI6, RNF19B, DPP4, GASK1B, GPHN, CST7, CYFIP1, PGLYRP4, TRAF5, SH3KBP1, GTF2IRD2, OTOA, ZNF836, LPCAT1, MNMIP1, TMEM266, MS4A6E, LGMN, STEAP1B, FZD3, RSAD2, PPP1R15A, PCOLCE2, SENP7, GPR160, SIGLEC7, CD180, SMS, GIMAP5, PCSK6, KIF16B, RAB5C, CCNI, EFNA5, CD48, UGCG, PPP1R14C, NAMPT, RNASE1, SMIM29, CLDN1, IL7R, HPSE, SLIT3, CSKMT, TUBGCP2, IL2RA, ZFPM2, PHLDB3, CD2AP, FAM161B, EPAS1, DAO, CRYBB1, LMTK1, C12orf76, CACNA2D3, TPD52L2, MAOA, INTU, FTL, ARG2, CD80, RUFY2, RND3, IGF1, ALDH1L2, TBC1D3, SLC25A6, AGAP5, IL4I1, RMDN3, CEBPE, TPST1, ZNF296, PGA3, RCN3, MS4A6A, WDR91, DNAJC5B, ANKAR, PITHD1, SNX5, ZSCAN26, PKD1L3, GOSR2, CDC14B, CIMAP1B, TSPAN4, NBL1, LBX2, PPM1L, ALKBH7, TOX2, SGPL1, P2RY1, HPGDS, FABP5, DNASE2, COA8, IRAG1, IGFLR1, LRMDA, RUBCNL, CREB5, DHRS2, ATG9B, NPC1, BNIP3, FAM174B, KEL, ACCS, HEBP1, SWAP70, RUNX2, GJA3, VAC14, RTCA, CORO7-PAM16, CMKLR1, AP2M1, LDAF1, GOLGA6L4, THBD, AP2A2, ITGB8, GTF2IRD2B, RAPGEF5, SMG9, SLC2A5, LCA5, MGLL, MPP1, PLOD2, DNAH11, IFI44, EDNRB, ALS2CL, HSD17B14, ZNF581, PLEKHA5, TCAF2, MCOLN3, VEGFA, BLVRB, NMRK2, HAVCR2, FOLR2, KLRG1, SAMSN1, RGL1, KRABD4, ENOSF1, CD300A, SLC43A2, COLEC12, G0S2, OSGIN1, DOCK4, STAT4, PVALB, IL10, HSF4, FMO5, SNX24, TMEM45A, GSDME, CHAC1, RNASE6, CXCR1, ABCB5, SEMA5A, NR6A1, ZNF280D, INPP4B, CTSL, SNX6, STRIP2, CD28, DEF6, SMURF2, CD7, TMEM144, CRHBP, CTSD, CTSB, NRIP2, PTPDC1, SLC2A8, MIOS, TBC1D3H, PLAU, DENND2A, AP1S2, ZNF331, GSDMA, GUCY2F, TXK, TEKT4, FMNL2, C3AR1, WDR83, BNC2, ZNF704, TDRKH, FMN1, NISCH, PRLR, BCL2L2-PABPN1, RBP1, HS3ST2, CD274, TMEM70, PMFBP1, RPL12, ADAP2, LAMB3, GNA15, GPR34, COBLL1, KCNH4, DNAAF9, LILRB5, LPAR6, ADCK2, NEU3, ADARB1, SIGLEC1, TDP2, MYO1G, DDAH2, COL27A1, EIF2S3, N4BP2, SAT1, CXCL1, LILRA4, OLFML2B, FBLN5, TMEM106A, PRRG1, TMEM97, YEATS2, GOLGA8R, PLCD4, GTPBP8, GATM
Column: elife-102659-supp1.xlsx-Table_S1-Unnamed_45

Genes (1275): ABHD5, COL22A1, FXYD2, ECE1, TNFRSF8, CCDC28A, STUM, CHST2, NMUR1, BOK, PLEKHB1, ARHGEF17, VWA7, CLDN23, TCP11L2, SIGLEC15, ABHD1, TRNP1, RIPOR2, SRD5A3, SEC14L2, SNTA1, OPRL1, MMP17, CPED1, HDAC5, MID2, KCNMB1, C1orf226, SMO, TSPAN32, SLC28A3, CDC42EP4, CYTIP, IGFBP2, EGR2, LFNG, ASB2, FCRLA, CCDC24, CSRP2, PPP1R3G, PADI2, NIPAL3, NAPSA, JUNB, ADORA1, LCNL1, TUBA8, BBS10, LRIG1, LONRF1, AOC3, SNX10, VIT, POU2F2, SCIN, PLAC8, ALOX5, PTK2, CAPN11, ARHGAP23, RETN, CLEC12A, HCAR3, VMAC, ADGRA2, FAIM2, PDE6G, SIGLEC14, SERPINI1, TRHDE, EEIG1, ADGRG5, PLEKHG3, MAML3, RRS1, TREML2, TIPE3, LY9, CD72, C7orf57, RAB40B, TCFL5, SELENON, VKORC1L1, FAR2, PLAAT3, FYN, DBP, PDE4B, GPBAR1, CALHM1, SMARCD3, LZTS3, POLR3B, BCAS3, BRICD5, HEG1, PPP1R17, BHLHE41, RGS3, PKP2, RARA, TIPE1, ATG13, CC2D2A, LCP1, SVIP, ATP10A, PIK3C2B, INPP5K, ABCA2, DNASE2B, RNF149, PNPLA1, FCGR2B, USP25, H1-10, TSPAN5, TMEM177, MYCL, MARVELD1, SYT11, HERPUD1, ADCY6, MEGF9, CAMP, VIPR1, RASSF5, WFS1, MYRF, C2orf81, PIK3CG, TAF9B, CRISPLD2, BCDIN3D, MPZL2, KAT8, CCPG1, PLIN4, MYO15A, STK38, COL1A1, KLK1, COL9A2, MYOZ1, KCNK13, KLHL30, MAOB, NDRG4, CXCR5, SLC2A4RG, LMO4, ZNF365, SOWAHC, SH3PXD2A, GPSM1, LTBP2, BPI, ZFAND4, ABCB9, GALK1, MYH10, CXCL16, TLCD1, NANOS1, WDR25, KCTD1, MIF4GD, CBR3, CLEC6A, ANGPT4, GLT1D1, AQP2, MFSD12, KCNK5, CBX8, KDELR3, SOBP, SOCS1, NANOG, TMEM92, NFIX, SIGLEC11, FAM131A, ITGA7, SMAD7, CITED4, ZCCHC2, IL2RG, CCDC28B, CLEC12B, FFAR4, TSPAN14, DISP2, SMIM14, PARD6A, KSR1, AFAP1L1, CSGALNACT1, SLC29A3, CDC42EP3, MYC, HSPBAP1, SPSB2, ACKR3, MCEMP1, LRRC8A, CATSPER1, TLN2, NFE2, PTK2B, RAMP1, SOX8, ITM2C, CD248, MSC, ASIC3, MRAS, TMEM229B, DLX3, DCLK2, GALNT12, CRACR2B, SATB2, CST6, LOC112268076, KCNJ2, ACSM1, FUT7, MAFF, IL17RA, RBM38, ATF3, OLFM1, ABI3, CES4A, YIPF4, GPR146, SLC46A2, SLC9A3, RAB15, NLRC5, F2R, BCL2L11, BMERB1, LIPG, AK1, KIAA1755, NRSN2, SLFN12L, PLA2G6, S100A1, CD6, LRRC75A, ICAM5, EPB41L4A, ACOX2, IFNLR1, ZP3, S100A16, C1orf115, ACTN1, SSPN, TMEM130, RAB9B, NPAS1, CDH1, SEL1L3, AGRP, TNNT1, RHOF, KCNQ1, PDK2, JUND, GRHL1, SPSB1, MLYCD, KLF9, TNFSF10, NEMP1, SLC45A3, LRGUK, NTHL1, TFDP2, ALDH2, MFSD6, ZBTB22, FRAT1, SYNJ2, FLVCR2, MFSD2A, NWD1, EPHA1, IL1R1, MTURN, SHROOM4, WDR45, LTA4H, IRS1, TBXA2R, USP2, GPX7, LDLRAP1, UBALD2, FKBP5, CCL1, BACE1, NDP, GCA, DGKG, MAPK8, CDK14, SH2D4A, ABHD12B, TMEM178A, MYH7B, SLC16A2, BCL11A, SLC9A7, GPR153, KRT4, TRIM22, GPC4, P2RX5, ITGA5, MAN1C1, CCDC85C, RTN1, SLC31A2, TMCC2, CCDC40, RNF215, MXD3, RAB36, C21orf91, KIAA1210, GPR68, DSCAML1, KLHL24, CDKN2D, CCND3, GP1BA, MCL1, ROBO3, EPS8L2, CARMIL3, PEBP4, NOS1AP, LRP3, PDCD4, KCNA2, HOMER1, LHB, BTN3A1, FRMPD2, DCSTAMP, ADGRE5, DLC1, MRGPRF, STIP1, GDPD5, B4GALT6, BCL6, IQSEC3, EPOP, GPC3, MAP1A, VASH1, ST3GAL2, H6PD, TMEM132A, TREM1, SPIRE2, SLC4A11, NHERF2, SPOCD1, CRIP2, FAHD2B, SLC1A2, COL18A1, KLF2, SYTL1, VAMP1, FLRT2, NCKAP1, FCER2, TTC39C, PIK3CD, RASL10A, P2RY13, LOC105375112, UBA7, TESC, IMPA2, LIPT2, DCHS1, MT1E, RGS20, SORT1, ITPRIP, SLC6A12, ADO, CRHR2, MYOM1, ARL4D, P3H3, CISH, TAX1BP3, KRT78, B3GALT6, PPM1N, TEAD3, RGS16, NR4A3, BEAN1, RASGRP2, ALAS1, ISYNA1, SLC6A7, TOB1, JUP, NLGN2, YPEL2, RHPN1, OR52K2, CA11, TXLNB, PPP2R3B, SH2B2, PCBP4, TSPAN17, METTL9, RYR1, LRRCC1, COL8A2, CHRD, MPZL3, ARL4A, CD244, C18orf54, VSNL1, DBN1, KLK13, CYFIP2, ARHGEF10, STIMATE, FGFR3, ADAMTS13, DOCK6, PDE3B, BCAR3, FAM222A, TCF7L2, PSD, THYN1, SPIN4, KCNJ1, GABBR1, FBXO2, PLPP1, CTSW, SYP, FGFRL1, BEGAIN, MICAL2, TMEM114, NATD1, ZSCAN16, LOC112268384, LDHD, HCAR2, BICD1, PDK4, OSBPL5, PMEPA1, LAT, TWNK, PFKFB4, ELOVL3, LEPROTL1, ITGA1, ABCC6, GPR75-ASB3, FADS3, NDRG2, MSRB1, HVCN1, EFR3B, FCAR, MYBPH, DDI2, CHMP1B, ASCL2, DIRAS2, TP53, PITPNM3, SGCB, TBX6, ATP8B3, TRIM54, RNF125, NCAPH, PLXNB1, SLC24A4, EFNA1, PECAM1, MAP6D1, CEACAM8, SERPING1, AQP3, NLRC4, PLXDC2, PODN, RAB37, UNC5B, MYCBP, SLC39A10, ITIH4, MGST1, CTSF, REEP1, PRRT4, N4BP3, FURIN, CLU, SSC4D, FER1L6, CACNA1G, TGFBR1, ACOT7, PSPC1, KMT5C, LOC728392, GAS1, LSR, PODXL, TTLL1, FBP1, CDC42EP5, ADAMTSL4, SYNGR1, GPR162, ASB13, SH3BP4, FCRL6, MICALL2, PCMTD1, RASL12, FANCE, COL11A2, BCR, SCNN1A, MPRIP, FCRLB, GLRX, PYCARD, RMI2, RAPGEFL1, CCL22, CIBAR1, AXL, SH2D3C, FAM124A, SEMA7A, SPON2, CXXC5, ARMH1, MDK, PTK7, YPEL4, TRIM72, XPC, NEDD9, TMEM38A, STX1B, EREG, SRRM3, PNPLA2, ANO5, SLC20A1, C11orf21, IGFBP6, PPP1R13B, TRIM35, KLF4, VNN2, ZFP69B, TJP1, KCNJ15, CDA, TNFRSF1B, C5, HMG20B, CORO2A, MT2A, KLHL27, TSPOAP1, CACNA1A, TNFRSF10C, ZBTB46, LTB, MAP4K1, SHANK3, LYST, ESPN, MAP2K3, CARD16, PLCD1, NCDN, TEDC1, TSEN2, CCND1, CYBB, PCYOX1L, ZNRF1, SPARC, FGL2, TACSTD2, ZNF467, HSD11B1, FRAT2, ZBTB42, PHF24, PIP5K1B, FANCF, MCAM, KAZN, NOTCH3, SGMS2, BBC3, AIM2, CLEC4E, OAF, IL27RA, DEFB1, TRAM2, TMEM8B, HS6ST1, CRABP2, DIAPH1, TLE1, SH3BGRL3, ROGDI, LOXHD1, S100A4, F5, MC1R, ANKRD24, OCSTAMP, KCNN4, ICAM3, TMT1B, INHBA, FBXO32, FAXDC2, AMIGO1, KREMEN1, CRIM1, KIF3C, AGFG2, GK, MDP1, OTUB2, GPT2, NES, FDXACB1, C17orf100, KANK4, PARM1, RHOD, SETD6, DMWD, NIPAL1, KCTD15, RAP1GAP2, TMEM121B, RNF24, LRRC20, CREB3L4, HSPA2, PTPN13, CENPV, MAMLD1, HEXIM1, EFNB1, CAPS, ITGAM, TSPAN15, AGTRAP, DGAT2, CCDC85B, CCR2, CH25H, CAMK2B, SLC27A3, FGD5, PM20D2, LMTK2, PTPRE, CES3, KYNU, COX5B, PALD1, SLC13A5, ATXN3, NAB2, MAP2K6, SLC39A14, APCDD1L, ZCCHC24, SLC2A6, GSN, AP4E1, NCF1, CHST14, ZC3H12A, LPCAT2, OTUD7B, SPINT1, CHIT1, RHOBTB2, ATL1, ACAD8, ULK1, MPP3, FOS, RNF128, PHLPP2, SERPINE1, MT1X, CAVIN1, WTIP, HBA1, S100A8, GPAT2, AMOTL1, ACO1, AMER1, TNFRSF6B, SEMA3G, PCSK5, TSC22D1, DDIAS, ADAM12, CYP4F22, RAP1GAP, EIF4EBP3, TLCD4, SPTBN1, ARFGEF3, NRCAM, GJB2, HSPA1A, TMEM217, JAML, TLCD2, RXRB, AGRN, TGFBR3L, BTG2, SOX12, TIMP4, C1QA, HRH2, MDGA1, MYO7B, SLC25A29, CD44, GMFG, SLC35F3, CBFA2T3, SLCO3A1, HBEGF, CRIP1, RASGRF1, CACNA1F, WDR48, GDF1, KCNH3, LIMD2, PRKCE, TAMALIN, CBX7, DLX4, TIE1, TMEM151A, ZNF711, CD79A, ENTREP1, KDR, CBX2, CD69, PTPMT1, ISOC1, LAPTM4B, TMPRSS13, GJB6, PEAR1, LGALS12, SOX13, GLIPR2, RSPO4, ORAI2, CCDC57, HSD3B1, PANX2, AOX1, PAQR5, ENHO, DUSP2, LRRC75B, GLB1L2, BAHCC1, IKBKE, KANK3, CDKN2B, CTTN, RFX2, ECSCR, ZBTB7C, ABTB2, FOLR1, ZYX, TBC1D15, VASN, C1R, LPCAT4, MTMR11, PRMT6, NPR1, RALGPS1, NUAK2, KIF17, CHST3, ABCC3, SLC29A1, LINGO1, NOD2, DIO1, CNTNAP1, MYBPC3, GPCPD1, RASAL2, STAC2, ABAT, RBPMS2, PRSS36, TMTC2, THRA, TNC, RNF122, TTC24, TM4SF19, RHBDL3, FAM135B, SMIM1, NFAM1, NFE2L3, BTD, SERPINA1, LHPP, RASL11A, ARAP3, CDCP1, CACNB3, KAZALD1, GZMB, CSPG4, RPS6KA4, DSP, PDGFRB, FBXL16, TMEM52, ABCA3, HPGD, SLC37A3, ALPL, NPBWR1, FAM131B, DIXDC1, SPSB3, IRS2, TAF4B, MEFV, NECTIN1, CDK2AP1, IFT70A, TNFSF14, NHSL2, LILRB1, IRAK3, WNT11, GRID2IP, GNG7, S100A3, MACROD1, NXPE3, NRGN, PLEKHO1, PSD3, SLC30A3, CD52, MGAT3, MYCBPAP, ERCC4, TIGD1, AKT3, CX3CL1, REEP2, FOXO6, PDZD7, CLIC3, TMEM158, CCDC154, SLITRK4, PRAM1, STING1, BMP1, HSPA1B, GEM, GPA33, CLIP2, CELSR2, ADGRD1, PCSK9, TRPC6, TNS2, C17orf75, CD300C, TLR8, ASPNAT, CD14, COBL, ATP2B4, TYSND1, TSKU, C3, DNAJA4, CEBPA, ATP8B2, PCDH12, CD1D, FLNA, IGF1R, SOCS3, RUFY4, CLDN7, TFAP4, SLC60A1, SNAI3, RHOC, ADGRE3, MXRA7, ICAM4, CAMSAP3, RASGRP1, MYB, TOP6BL, FAM13A, DPYSL3, MACROH2A2, RNF207, CDCP2, TAX1BP1, TMEM143, FZD2, FBF1, RHBDF1, CLEC4D, MICAL3, CKAP4, ANKS6, FGR, STK39, KLHDC7B, NBR1, TJP2, PCDHGC3, ZNF366, SLC38A1, NCR1, CPAMD8, SULT1B1, RGCC, TCEA3, FNDC10, ANXA1, SPN, PLAAT4, CHI3L1, PELI3, TEAD2, STON1, TPM2, H2BC21, ACVRL1, PELI2, HAL, RIMBP3B, CCL24, PINK1, DUSP7, ETNK2, GNGT2, CROCC, SVIL, NOS3, MIS18BP1, AKR1C3, NRROS, PHOSPHO1, CFP, MTHFD1L, GBP4, DNAJB5, CITED2, NUDT7, GUCY1B1, SLC2A12, ITGAL, SERTAD2, TET1, WARS1, TAFA3, S1PR3, PLEKHF1, CCDC88C, DHRS11, RRP12, SLC49A4, HBP1, CCNA1, SPATA13, SRCIN1, ADGRL1, CTXN1, FBXO31, TMEM235, CD1E, P2RY12, BCAM, ARHGEF10L, RAVER2, AP4S1, ACY1, VASP, IGSF8, IL21R, SLAMF8, SARDH, DEGS2, DUSP5, LRP5, JMY, PCARE, FAM156A, RECK, ASTL, EDEM3, GJD3, PXYLP1, SOX4, A4GALT, PROC, LAT2, INAVA, DOCK3, CCDC9B, ALPK1, APOL3, ZMYND15, OXER1, HMGB2, TMPO, AKAP5, MOGAT1, LILRA2, ABCG1, FCN1, MCU, ANKRD13B, CEACAM1, CXorf65, NXPH3, EHD3, MPV17L, RIMBP3, ASPHD2, SBK1, RSPO3, PDGFA, EVPLL, SSBP3, BTG1, SLC51B, EPHB6, SUN2, MAP3K5, ITGA3, XIRP1, CAPN5, FOLR3, ITGA6, HIVEP3, SLC25A25, IL1RN, GFOD1, HLA-DOA, PGM5, MANEAL, SLC25A35, MATK, ZNF385A, PLPP6, KBTBD11, TMEM237, S100A13, RPH3AL, GCH1, OBSL1, CTPS1, BMP8B, TMEM221, TBX21, ST6GALNAC6, CHIC2, GNA11, SLC35E4, VSIG4, KAT6B, EXTL1, GJA5, SPTBN2, GPT, PIP5KL1, APBB2, STK17B, CREBRF, GPD1, VAT1L, SEMA4F, FAM89B, MUSTN1, FZD7, TRABD2A, FA2H, CLCN2, MOB3B, STEAP4, ATG2A, PNPLA7, MYO6, PBK, SIGIRR, INO80C, DECR1, KPTN, FHL1, HSPG2, MAP1LC3A, TUBB4A, SLC29A2, RRAD, MANSC1, AR, MSI2, TOGARAM2, WBP1, RAB11FIP4, CLSTN3, ANKRD63, TMPRSS4, SYNC, CPNE6, CDKN2A, SPA17, NUMB, HAP1, SDC1, MISP3, RMND5A, FGFR1, PPM1J, AVPI1, ARHGEF28, CC2D2B, TMEM74B, SLCO4C1, SLC36A4, NINL, S1PR4, PIM1, SPEG, POU3F1, SLC22A4, GPRASP2, SLC12A8, PPARGC1B, SIGLEC16, UBALD1, SLC25A37, SLC27A2, ALDH1A2, CHI3L2, SORBS1, HEPACAM, PCDH1, OLFM2, DRAXIN, KLHL3, CARNS1, ADRA2B, PDLIM7, SNX22, CBR4, LY75, CPE, SLC1A7, ST6GALNAC4, LILRA1, GPRC5B, C3orf18, NOL4L, TSPAN2, ARHGEF16, BICDL1, F3, PTP4A3, HDAC9, CTNNAL1, TMEM91, PLEKHG5, ANKRD22, SLC44A2, ODAD3, PABPC1L, ZNG1E, RTN4RL2, PHLDA3, MFAP4, KIF20A, FIS1, GIPR, SALL2, FOXO1, GPR132, KRT79, CALCOCO1, SNED1, EGLN3, ALDH5A1, FAM117B, ATP8B1, MAFA, CEBPB, JADE2, ATP2B3, ABTB1, COL5A3, LIF, ANKRD34A, LY6E, BRD3, C2orf92, FTH1, NR2F6, C16orf54, NLRP1, SLC25A15, BTN3A2, AP1M2, LGALS2, EMP2
Column: elife-102659-supp1.xlsx-Table_S1-Unnamed_46

Genes (316): PRR5L, GRIP1, RFX4, SGPP2, RCBTB2, MTFP1, CYB561A3, TBC1D3H, GASK1B, CD22, SNCA, SEMA4A, P2RY11, BNC2, LOC107987433, FFAR2, STARD3, ME2, MAT1A, KCTD7, VAV3, PHGDH, ADAP2, IGSF22, OSM, ST8SIA4, ARL4C, TNFRSF9, PFKFB3, TMEM163, BOLA2B, PCSK6, ADCY1, TRPM8, IL7R, PKD1L3, TFCP2L1, LRRC32, DCXR, TMEM144, CCL13, KALRN, ZNF496, NEXMIF, CD48, MERTK, RSAD2, AXIN2, GSDMA, CIRSR, PKD2L1, ABCA5, TPPP, PLAAT1, STAC, ARMC9, RBP1, SIGLEC1, EPAS1, NTRK3, PTX3, CRHBP, CXCR1, STON2, KLHDC8B, TCF7, GRAP, MYO1G, KITLG, GPRC5B, ENTHD1, RGL1, LRRC4, GCNT4, SCD, C10orf95, SLC38A7, FOXRED2, GUCY1A2, PDE4D, COLEC12, GCSAM, ANKRD9, ARHGAP27, STRIP2, CCL4, IGF2BP3, PLD6, COL6A3, ITGB3, MPP1, TUBA1C, LACC1, HAMP, CCL7, NSMF, DNAI3, ZFYVE28, ARHGEF40, PVALB, GRIN3A, BATF, TMEM268, CREM, MAOA, PLAU, PSTPIP2, GPR35, AP1B1, SULT1C2, ADM, TFAP2C, ADAMTS15, ZNF703, CMKLR1, LINS1, PLXNC1, ASNS, SPRING1, ADAM8, ALK, CTSL, SLC7A8, NINJ1, BCL2L2-PABPN1, GJB2, PMFBP1, IFI44L, IL4I1, THBD, GAL3ST4, IL1A, BLNK, TARP, ANKRD1, CD163L1, NPC1, KCNJ5, APPL2, FAH, SLC36A1, MCOLN3, LYPD3, CYP1B1, HS3ST2, MMP8, FMN1, CFAP61, CRYBB1, ST18, SIGLEC12, FERRY3, ANKRD29, C3AR1, DYRK4, TMEM37, PRR15, KCNH4, RASSF2, ADORA3, DCUN1D3, HPS4, PALS1, PTPN21, PPP1R14C, SAMSN1, SLC2A8, PDCD1LG2, SDSL, ARG2, SCML1, DDIT4, PPM1L, MNMIP1, DGKI, TMIGD3, HOMER3, CD300A, NPL, LGMN, DYSF, CD274, GDF15, IER3, NEURL3, COBLL1, GAS7, COL4A2, GCSAML, SLC11A2, ADARB1, DRC9, EIF3CL, KCP, MET, VEGFA, E2F2, RAD51AP1, G0S2, CST7, MYO7A, AP1S2, MRO, ARMCX5-GPRASP2, HS3ST1, NCR3LG1, IRX6, TRIM47, FBLIM1, LIPN, NOTUM, CXCL8, STMN1, SLIT3, WDR83, SLC40A1, SRPX, PITHD1, SUCNR1, IL18BP, CPN2, APLN, ABHD12, SMPD1, ASIP, SEMA3A, ITGBL1, SLC68A1, CD40, DHCR7, STXBP1, GTF2IRD2B, SGTB, SLC38A6, OSGIN1, PHKA1, JAG1, SDS, BRCA2, VSIG10L, FKBP14, TTYH3, GSDME, ARC, GNPDA1, TMEM266, LAMB3, HIF1A, TMEM106A, GPR84, LAMA1, ID3, MEP1A, MB21D2, FOLR2, SYTL3, OLFML2B, STAG3, PIK3R3, ENTR1, RNASE1, KLHL41, FUCA1, GADD45B, NREP, IL10, SLC7A6, WNT5A, ZNF296, CCL2, PMP22, TMEM138, BBS5, ADCY3, ACP3, ALDH1L2, ATF5, BIRC3, SCARB1, KEL, CEACAM3, DHDH, GLUL, PRX, ARID3A, RAB3IL1, GREB1, ABLIM3, NT5DC2, DEXI, PSAT1, DPP4, CCL8, XCR1, ABCB5, RAB42, CPEB2, GOLGA8Q, AP2A2, HSF4, CCL3, GRB10, MMP1, AHRR, LDLR, MYO5A, PRLR, CYP3A7, ATP8B4, GCNT3, TUBA4A, FZD5, KIAA0319, NCF4, SPTBN4, DYRK3
Column: elife-102659-supp1.xlsx-Table_S1-Unnamed_47

Genes (547): CRACR2B, SLC27A3, MYO7B, CFP, FOXO4, FCN1, TBX21, TNFSF13B, SIGLEC14, DYRK1B, ATF3, SPATA6, PELI2, SIGLEC16, NBR1, FAXDC2, EXT1, ALDH7A1, COQ8A, FNDC10, CARD16, TIPE1, SLC24A4, HBP1, BNIP3L, S100A4, DNAJB5, ITIH4, RHOF, EREG, GSTM2, CLEC12A, PIK3C2B, ZMYND15, PLEKHG2, MTMR11, ZNF439, USP13, GLIPR1, MCEMP1, SLITRK4, ADGRE2, COL8A2, FANCA, ZFTA, BMF, INHBA, DDIAS, KCNK13, KHK, BCKDHA, NOD2, LTA4H, COL5A3, SARDH, KCNJ2, RIMBP3, MAP2K6, MAP1LC3A, CLEC6A, TFAP4, EPOP, SNAI3, PDGFB, TCF7L2, TBC1D10C, CRABP2, INPP5K, FBXO32, BAHCC1, RAB11FIP4, CHI3L1, RAC2, ANKRD63, CCND3, MAFF, FFAR4, NR3C2, CCL24, CACNB3, NIPAL3, DGAT2, SUN2, BTN3A3, CSPG4, ARHGEF17, ULK1, SLX1B, ABCA2, HDAC5, SLC1A4, GALNT12, PYCARD, ITPRIP, PDLIM7, EXOSC5, LRIG1, RPH3AL, CC2D2A, SOX4, ITGAX, SORBS1, BRD3, RGCC, TPM2, FBP1, RGS3, NFAM1, LST1, TLCD2, CDC42EP3, FRAT1, NFE2L3, FHL3, LTBP2, SLC46A2, NUAK2, LIMD2, FOLR3, CXCL16, S1PR4, PDK4, SLC19A1, PDE3B, KLF5, EIF4EBP3, ADRA2B, RASGRP2, MEF2D, MYBPH, KL, RASSF5, CALCOCO1, SLC1A7, C5AR2, TAF4B, ITGA4, SPARC, PSTPIP1, NFIX, CMBL, ATG2A, MT1X, IGSF8, NLRP3, TRIM54, RAP1GAP2, NPR1, PTPRE, SLC8A1, CHST14, GPA33, ABCG1, AXL, ITGA3, AVPI1, GGTA1, RNF122, UBALD1, SOBP, CRIM1, FN1, SIGIRR, CCDC85B, MGAT3, GPD1, CD300E, NEDD9, FGL2, PALD1, YPEL4, KCNQ1, PRKACB, WDR48, YPEL2, AMOTL1, JADE2, DOCK6, EFNB1, CEACAM4, PID1, HCAR3, LONRF1, PIK3IP1, PHLDB1, SMIM14, LGALS2, KLHL24, MATK, DPYSL2, RAPGEFL1, KSR1, CTSF, TCP11L2, NID1, CDC42EP4, KYNU, ACSM5, NLRP1, PDCD4, STING1, EVI2B, FAM135B, ATL1, TMEM9, CCNG2, SLC25A29, HERC5, NES, DCSTAMP, DOCK3, PSIP1, PECAM1, ROBO3, INSR, JUP, PLCL2, ADGRD1, USP2, AFMID, MAP3K5, GPR75, BICD1, BTN3A1, ACVRL1, RNF24, ZFYVE9, APOL3, GPBAR1, CREB3L4, SVIL, CD1D, C16orf54, TMEM121B, ANGPT2, VASH1, PRAM1, CCND2, SPATA13, SESN3, SH3RF3, LRRC75A, TLR7, ADORA1, MIS18BP1, IFITM2, MTARC1, NR1D1, GK, CROCC, RASGRP1, FOXO1, SPON2, CES4A, MYOZ1, ARHGAP6, ITGA6, TMEM229B, CXCL5, SPINT1, LFNG, PODXL, SEPTIN3, XYLT2, ATG16L2, IFT70A, MICALL2, SLC44A2, AMIGO2, CHST3, BBC3, GATAD2B, PNRC1, KCNMB1, NCF1, ADAMTS7, PDK2, KBTBD11, NTHL1, LILRA1, TLR1, CAVIN1, ALDH5A1, VCAN, NEO1, MOB3B, KCNN4, LRCH1, GABARAPL1, GIMAP4, SMAD6, KDELR3, FGFR1, CLU, NIBAN2, GPT2, BACE1, LMNB1, ACKR3, NOL4L, SLC12A6, IKBKE, P2RY13, AQP3, SIGLEC11, ANGPT4, S100A16, CBX8, HPGD, TSC22D1, SSPN, GPC4, NR4A3, NNAT, STYXL2, ZFHX2, RAB40B, HSD17B8, KIZ, IRS2, CCDC85C, IQSEC3, SPSB3, MSC, PNPLA7, EBPL, DNASE2B, LZTFL1, NATD1, SERPINE1, TLR8, ABCB9, PIK3CG, KIF3C, KLF2, NDRG2, MXD4, BTBD8, TMEM14A, EVL, TRHDE, LRRCC1, DIXDC1, VSIR, ALCAM, OSBPL5, COL22A1, MARCHF1, EPHB6, PLAC8, AKAP5, ARHGEF28, BHLHE41, LPCAT4, MAML3, OCSTAMP, AMIGO1, CITED4, CITED2, SLC31A2, ITGAL, ST6GAL1, PLEKHB1, DBP, LYPD5, RIMBP3C, JMY, GLTPD2, LRFN1, CYBRD1, MCM7, NCAPH, TNFAIP6, ROGDI, SEMA7A, GBP1, CCDC28A, TMEM74B, CCIN, CLEC2B, OPRL1, ACOX1, NDRG1, PLXDC2, VSIG4, SPOCD1, CYTIP, FBN1, CLEC4E, AKR1C3, TIFAB, ABTB1, CBR3, CORO6, IFNLR1, MEGF9, EGR2, FSCN1, BCL2L11, CPED1, RPS6KA5, C11orf21, SLC45A3, FANCE, CREBRF, PLAAT4, MYL9, AK1, ASPHD1, PNPLA2, CLEC5A, FYN, CDA, PDZD7, CLSTN1, MTURN, GALK1, LRRC20, PELI3, PRMT6, ARMCX2, VNN2, FOS, GBP4, PTAFR, PHLDA3, PLEKHG3, GLDN, KAT6B, IL27RA, IQGAP3, HIVEP3, TXNIP, SLC46A3, RTN1, NUMB, PRKAR2B, CSF1R, XPC, LAT2, MICAL2, TSPAN32, PGM5, KCNAB1, HILPDA, CBX7, CEBPA, TNNI2, GLIPR2, FBXL20, MT1E, FAM117B, SLIT1, DUSP7, UNC5B, DUSP2, UBALD2, ATXN3, LMO2, CRIP1, RNF125, RASL11A, TRPC6, PPARG, NHERF2, RMI2, FNDC5, CAPN5, CLEC12B, LOC728392, PTK2, RNF149, A4GALT, TNFSF14, CIMAP1C, ATP8B3, PLEKHG6, HDAC7, OCEL1, CAPN11, TMT1A, MT2A, HOXB6, MITF, ZNF385A, ZSWIM4, SIGLEC5, CDKN2B, BCAS3, SFXN2, SHROOM3, TBC1D9, AOC3, JAML, KCNA3, ANKRD44, MARVELD1, LILRB1, FZD7, ASF1B, DUSP6, TRIM22, SLC6A12, CD14, FAR2, P2RX1, TMEM91, ARAP3, PBXIP1, SH3PXD2A, GSN, RHOBTB2, ARID5B, ARHGAP21, HCAR2, VASN, MYBPC3, NRGN, AMT, SPIRE2, GBP2, ATP10A, SYNGR1, CCND1, UBA7, DISP2, POU2F2, TCEA3, PLCD1, AUH, SPRY2, FRAT2, SSBP3, COL1A1, NIPSNAP1, FAM13A, SEL1L3, ATOSA, FADS3, BTG1, NOTCH3, MPZL2, RMND5A, PFKFB4, YPEL1, PINK1, LRP3
Column: elife-102659-supp1.xlsx-Table_S1-Unnamed_48

Genes (137): SLC19A3, CFD, FABP4, PDLIM1, MLPH, VMO1, CD9, TREM1, RBP7, HPGDS, HPGD, C1QB, PPIC, PLIN2, CDC42EP3, ALG9, SERPINA1, TLCD2, ADTRP, RBP4, RETREG1, ACKR3, INHBA, RND3, BBLN, HCAR2, KMO, CYP27A1, TXNIP, TCEA3, MACC1, TGM2, ALAS1, SLC7A8, FTL, ITM2B, APOC2, SELENOM, LIMA1, CES1, MGST3, ATP1B1, HCST, CYSLTR1, MYO6, CTSW, GALNT12, ADGRE1, CD37, HP, CARD16, IFI27, HOXB6, SCD, LGALS3, ITSN1, CD101, C8B, TBC1D4, SPARC, DNAJC5B, CSTA, SVIL, APOC1, ACOT7, STXBP2, FTH1, PHLDA3, CD52, AKR1B1, TNNI2, CA2, MME, NUPR1, FAM89A, IL1B, CD81, PTGER3, PCOLCE2, ITGB8, IRS2, TFRC, LDHB, ALDH2, CAMP, ECSCR, BCL2A1, NMB, DTX4, JPT1, TEX14, AOC3, FHL1, GLRX, GPD1, SERPING1, TSPAN3, MGAT3, C1QA, CSF1, OASL, AKR1C3, BSG, GLDN, DEFB1, ABCG1, PRSS21, PPARG, UBASH3B, SLC47A1, FAM3B, ACO1, RSPO3, IGFBP2, MSR1, PILRA, ATP10A, TRHDE, GCHFR, ACOT4, PLAAT3, MCEMP1, KCNAB1, S100A13, LGALS3BP, ABHD5, LY86, CPE, GYPC, MT2A, TMEM91, GNG12, ITIH5, LSAMP, AKAP5, PLBD1, TYROBP
Column: elife-102659-supp1.xlsx-Table_S1-Unnamed_49

Genes (146): CLEC7A, CORO1A, LIMD2, ARHGAP18, ITGAM, ST8SIA4, S1PR2, ADAP2, ANTXR2, ZFP36L1, SYNE1, CYBRD1, CREB5, SDC2, PMP22, CDK6, ZEB2, KLF6, FRMD4B, FGL2, EPS8, LPAR6, LILRB5, CLDN1, PTGS1, RGS1, PLTP, CD84, FOLR2, SERPINF1, MTSS1, SLC4A7, LIMS1, MMP14, TCF4, CCL13, SLC36A1, RB1, CCR1, ALCAM, ENPP2, ATP8B4, LPAR5, SPRED1, CALHM6, FCGR2A, WIPF1, TMEM176B, PLXNC1, HS3ST1, SLCO2B1, KCTD12, S100B, RNASE6, RASSF2, AP2A2, CTSB, EMB, C3AR1, CD14, SLC40A1, TLR3, PDGFB, DAAM1, TLR2, RAP2B, TGFBR1, CD99, TNS1, MAF, FCGR2B, AHR, RGS10, EPHB2, CAMK1, ST6GAL1, RNASE1, MS4A6A, PRKCB, GAS6, BMP2K, FPR3, OLFML2B, ARHGEF40, SCN9A, ARL4C, RBPJ, TMEM37, CMKLR1, SLC8A1, SNCA, MARCKS, IGSF21, MAMDC2, CPM, CCR6, A2M, SGK1, RGL1, IFITM3, MEF2C, DOCK4, CH25H, F13A1, ETV5, GPR155, HOMER3, CLEC10A, CD93, STAB1, CD209, CCL2, SLC46A1, MERTK, MAFB, SELENOP, NPC2, TGFBI, CSF1R, GPR183, CTSK, LTC4S, FYB1, EMP1, SRGAP1, ANKH, C1orf54, PLEKHO1, PLA2G7, GATM, NFATC2, LGMN, KDM7A, FMN1, MFSD1, LHFPL2, GPR34, GASK1B, GAL3ST4, CCR5, CTSZ, DAB2, PLEKHA7, PLD3, TMEM176A, BCAT1
Column: elife-102659-supp1.xlsx-Table_S1-Unnamed_50

Genes (145): NRIP3, TMEM176B, IL4I1, CCL2, EMB, ACP2, CTSB, GASK1B, AQP9, CYP1B1, TM4SF19, CHIT1, CALU, SOD2, MFSD1, TRIM47, BLVRB, AP1S2, ARL4C, ZFP36L1, PSAP, GPR183, HRH2, EMP1, LGALS1, GPNMB, CMKLR1, HOMER3, MATK, CHST11, PLTP, TMEM37, MERTK, SPP1, OTOA, PRCP, CTSZ, OLFML2B, BCAT1, CCR1, MAFB, SLAMF7, ATOX1, LIMS1, GSDME, GNB4, SLC26A11, CD36, SMPDL3A, RALA, MARCKS, RARRES1, FCGR2B, LAMP1, CCR5, APOE, ATP13A3, ANKRD29, CTSL, PLPP3, TCF4, RGL1, NPC1, AMPD3, COXFA4L3, EEPD1, DNPH1, ADAMDEC1, GALM, LIPA, SMIM3, CD300A, PAPSS2, HM13, PALLD, TDP2, ENO1, GM2A, RPS6KA2, RNASE1, BASP1, RASGRP3, PRKCB, FAM20C, ADAM9, ST14, ADAM8, FAM20A, CD48, ABCA1, PMP22, ANTXR2, HS3ST1, CD99, SLC36A1, NPC2, SDS, SLC29A3, TMEM176A, CD84, TNS1, SNCA, IFI30, FPR3, SDC2, HAVCR2, ANXA6, KCNMA1, LILRB4, MPP1, CSTB, HAMP, CTSD, CHI3L1, FMN1, PDIA6, ATP6V0D2, CDK6, SGK1, PLXNC1, SGTB, PLA2G7, IL10, CXCR4, LGMN, CYBRD1, RAB42, CD63, PTGER2, MMP9, CCL3, A2M, SLC39A11, HTRA4, LHFPL2, FYB1, HIF1A, SLC39A8, RASSF2, TTYH3, RAP2B, NPL, FNIP2, MREG, NR1H3
Column: elife-102659-supp1.xlsx-Table_S1-Unnamed_51

Genes (143): ADTRP, PLAAT3, UBB, HLA-DRA, MGST1, EVI2B, SNX10, CPE, HLA-DQB1, CCL23, OASL, PRSS21, IFI6, PLBD1, NMB, STON1, CD68, AOC3, CYB5A, ALDH1A1, ABHD5, HPGD, IFI27, SLC19A3, IFI44L, FHL1, CYP27A1, HOXB6, TENT5A, HILPDA, PPARG, ACP5, CDC42EP3, NCF2, PPIC, HLA-DQA2, C1QA, FABP3, OAS1, MCEMP1, CFD, MME, BHLHE41, CD300LF, PHLDA3, IL17RB, GPD1, HLA-DQA1, SCPEP1, FTL, CES1, CAMP, HLA-DPA1, SPI1, HLA-DRB5, CXCL16, FBP1, INHBA, LGALS3BP, DNAJC5B, IFIT2, C2, HLA-DMB, VMO1, MDH1, VGLL3, C8B, CLDN7, MLPH, SERPING1, CCL18, LTA4H, ATP1B1, GPX3, MTMR11, CTSC, LDHB, APOC1, FN1, TYROBP, FOLR1, EGR2, IL1A, SERPINA1, MARCO, SCD, RETREG1, NUPR1, ARRDC4, RND3, PDCL, NCF1, MSR1, HLA-DMA, LAMP2, HLA-DPB1, LSAMP, IFIT3, JAML, GCHFR, SPOCD1, FTH1, SNX2, HEXB, ABCG1, CD74, SUSD1, ALOX5, CITED2, RMDN3, ALDH2, DNASE2B, FAM89A, C1QB, FABP4, TREM1, GLRX, ACOT7, DOK2, CD52, MGST3, FAM3B, VSIG4, FCGR1A, RBP4, AKR1C3, CRTAM, PCOLCE2, HLA-DRB1, GBP1, TNNI2, IFIT1, LPL, ALAS1, C1QC, CTSW, AKR1C2, HCAR2, LGALS3, AKR1B1, MPZL2, UBE2L6, AQP3
Column: elife-102659-supp1.xlsx-Table_S1-Unnamed_52

Genes (149): LTC4S, CORO1A, PODXL, OAF, IL1R2, SMAGP, ARHGAP29, CEBPD, ZFP36L1, TMEM176B, ADAMTS9, ADAMTS4, SRPX, GPRC5B, CCL21, TSHZ2, MAP1B, LDB2, ADAMTS1, CXCL1, LAMA4, MMP9, GPR183, ARID5B, IL1R1, KANK3, IL10, PPFIBP1, GADD45B, MYCT1, GNG11, C11orf96, FOSB, IL33, CST7, PID1, NHERF2, SDS, C1orf21, EMP1, CD93, SPTBN1, COX7A1, CLU, RGS16, APP, RNASE1, ECE1, TM4SF1, CRIP2, SYNE2, RNASE6, TIE1, CLEC10A, IGFBP7, RAMP2, ADM, HGF, A2M, SERPINB9, TIMP1, HSPA12B, CALCRL, LHFPL6, TC2N, TMEM176A, DPYSL3, CYP1B1, NDRG2, IER2, NLRP3, F13A1, PMP22, CALD1, TIMP3, PDPN, TMIGD3, LAYN, LOX, TM4SF18, CAVIN2, SNCG, EDNRB, GPAT3, ZFP36, CXCL2, PRSS23, APOLD1, CAV1, GLT8D2, RHOC, CLDN5, HTRA1, NKG7, SEMA3D, LYVE1, NFIB, CCL2, IGFBP5, ITM2A, HS3ST1, CST6, PALM, RNASE2, CNKSR3, NTS, TUBA4A, MMRN1, LIF, INSIG1, AKAP12, SGCE, IGFBP4, TFPI, SOCS3, IER3, EMP2, MARCKSL1, CCN1, GGT5, CAVIN1, SELENOP, SIGLEC10, DIPK2B, EREG, CYBRD1, NRN1, FSCN1, CNN3, ADIRF, CAV2, NPDC1, CCND1, ARL4C, TCF4, TFF3, CD36, HYAL2, RAPGEF5, FXYD6, CD300E, PDLIM4, MYC, MARCKS, SNAI1, PKIB, FGL2, CDH5, IL32
Column: elife-102659-supp1.xlsx-Table_S1-Unnamed_53

Paper: PMC12077879 (part 3 of 3)
